Gene lists read by software from the paper's tables and supplementary files (Rummagene). Names were converted to human gene symbols, whatever the organism studied; row order is not kept.

Genes (16): SDC4, SDC1, MAPK3, SUMO1, YWHAB, APP, CALM1, SDC3, DYNC1H1, CASK, YWHAZ, GRIN2B, PML, CDC5L, GRIN1, SDC2
Column: 439_2024_2683_MOESM8_ESM.xlsx-Sheet1-Table_S6_Genes_within_the_NGS_target_resequencing_panel

Genes (49): HRAS, SOS2, CBL, RASA4, SHOC2, NRAS, SHC2, GRB2, SPRED1, RASAL2, SOS1, RASGRP3, MAP2K2, LRP1, A2ML1, MRAS, LIMK2, MAP2K1, MAPK1, PAK5, RRAS2, RASAL1, RASAL3, RAC1, RASA1, GAB2, MAP3K1, PAK4, SHC4, SYNGAP1, KRAS, LZTR1, SHC1, PAK2, RAF1, GAB1, RASA2, SHC3, RIT1, PAK3, PAK1, RASGRP2, RASGRP4, PAK6, RRAS, BRAF, RASA3, RASGRP1, PTPN11
Column: 439_2024_2683_MOESM8_ESM.xlsx-Sheet1-Unnamed_1

Genes (14): UTP6, LRRC37B, NF1, OMG, ATAD5, EVI2A, ADAP2, RNF135, EVI2B, COPRS, RAB11FIP4, SUZ12, TEFM, CRLF3
Column: 439_2024_2683_MOESM8_ESM.xlsx-Sheet1-Unnamed_2

Genes (48): DHRS13, POLDIP2, SDF2, SUPT6H, ANKRD13B, TNFAIP1, ERAL1, EFCAB5, SEZ6, SPAG5, MYO18A, RPL23A, NUFIP2, VTN, TP53I13, SLC13A2, BLMH, UNC119, GIT1, RSKR, CRYBA1, TRAF4, VMA12, SSH2, CPD, FOXN1, BLTP2, SLC46A1, NSRP1, CORO6, PIPOX, TLCD1, IFT20, TAOK1, FLOT2, NEK8, SARM1, PROCA1, TMIGD1, PHF12, PIGS, RAB34, ALDOC, FAM222B, SLC6A4, GOSR1, ABHD15, TMEM97
Column: 439_2024_2683_MOESM8_ESM.xlsx-Sheet1-Unnamed_3

Genes (10): PSMD11, MYO1D, TMEM98, RHOT1, RHBDL3, SPACA3, C17orf75, ZNF207, ASIC2, CDK5R1
Column: 439_2024_2683_MOESM8_ESM.xlsx-Sheet1-Unnamed_4

Genes (13): LRP1, RAF1, PAK4, RASA1, A2ML1, CPD, RASAL2, SARM1, RASAL3, GAB2, RASAL1, PHF12, RNF135
Column: 439_2024_2683_MOESM11_ESM.xlsx-Analisi_SNVs_rare_ChiaraEle-Unnamed_1

Genes (10): PSMD11, PHF12, CPD, IFT20, GOSR1, ZNF207, SSH2, ABHD15, NSRP1, BLMH
Column: 439_2024_2683_MOESM12_ESM.xlsx-Table_S6-Table_S4_Statistical_analysis_of_real-time_PCR_data_carried_out_on_genes_flanking_the_type-I_NF1_microdeletion

Genes (6): COPRS, ZNF207, LRRC37B, RAB11FIP4, NF1, SSH2
Column: 439_2024_2683_MOESM13_ESM.xlsx-Foglio1-Unnamed_1

Genes (7): SSH2, LRRC37B, ZNF207, EFCAB5, MYO1D, SUZ12, RAB11FIP4
Column: 439_2024_2683_MOESM13_ESM.xlsx-Foglio1-Unnamed_3

Genes (5): EVI2B, COPRS, CRLF3, NF1, EVI2A
Column: 439_2024_2683_MOESM14_ESM.xlsx-Table_Sx-Table_S9_Statistical_analysis_of_real-time_PCR_data_carried_out_on_genes_included_in_the_type-I_NF1_microdeletion_interval

Genes (18): EVI2A, COPRS, PHF12, ZNF207, PSMD11, EIF4A2, ABHD15, UTP6, BLMH, SSH2, NSRP1, GOSR1, CPD, IFT20, EVI2B, NF1, CRLF3, SLC6A4
Column: 439_2024_2683_MOESM16_ESM.xlsx-Foglio1-Table_S3_Sequence_of_primers_for_qPCR_assays

Genes (137): POLDIP2, CORO6, PSMD11, KRAS, PTPN11, ANKRD13B, RASAL1, RHBDL3, YWHAB, MAPK1, VMA12, SDC4, BRAF, SHC1, GRIN2B, CRLF3, A2ML1, SSH2, PAK1, MAP2K2, SDF2, RIT1, CASK, SOS2, PROCA1, RASA1, RASGRP4, GAB1, CDK5R1, RRAS2, RAC1, CBL, CALM1, IFT20, SLC13A2, YWHAZ, ATAD5, VTN, SUPT6H, TMEM97, ABHD15, C17orf75, RSKR, SPAG5, SDC3, SPRED1, RNF135, PHF12, EVI2B, RASA2, BLTP2, BLMH, HRAS, ADAP2, NF1, SUMO1, SPACA3, RASA4, EFCAB5, RAB34, PIPOX, TEFM, FLOT2, SDC1, MRAS, CDC5L, SLC46A1, PIGS, RASGRP1, TMIGD1, RAF1, SHC3, PAK4, SHC4, UNC119, PAK5, GAB2, RHOT1, TLCD1, CRYBA1, FOXN1, RASGRP3, FAM222B, NSRP1, MYO1D, RAB11FIP4, LRP1, PAK3, TAOK1, LIMK2, SEZ6, SARM1, SLC6A4, PAK6, LRRC37B, GIT1, OMG, SHC2, RPL23A, SUZ12, MAP3K1, MAPK3, NEK8, ERAL1, TP53I13, RASGRP2, GRB2, RASAL2, TNFAIP1, PML, UTP6, LZTR1, EVI2A, MAP2K1, SYNGAP1, GRIN1, TRAF4, GOSR1, SDC2, DYNC1H1, ASIC2, RASAL3, SHOC2, COPRS, TMEM98, RASA3, ZNF207, PAK2, ALDOC, NUFIP2, CPD, MYO18A, NRAS, APP, DHRS13, SOS1, RRAS
Column: 439_2024_2683_MOESM17_ESM.xlsx-Foglio1-Table_S2_Constraint_parameters_of_the_139_genes_included_in_the_Target_Resequencing_panel

Genes (136): CALM1, NSRP1, PAK2, DYNC1H1, SEZ6, KRAS, SHC4, LZTR1, RAF1, RASA4, BLMH, TRAF4, SARM1, RRAS2, RRAS, UNC119, RASA2, CPD, TAOK1, PML, TMIGD1, SSH2, SPRED1, YWHAZ, VMA12, RAB34, NUFIP2, SLC13A2, POLDIP2, LRRC37B, PIPOX, HRAS, A2ML1, PHF12, EVI2B, CRLF3, RIT1, RASGRP2, TLCD1, LRP1, PAK4, RHBDL3, RASGRP3, TP53I13, NF1, DHRS13, LIMK2, TMEM97, GRB2, SDC1, OMG, RASAL1, SDF2, C17orf75, MRAS, ADAP2, GAB2, MAP2K2, SUZ12, CDC5L, RHOT1, SHOC2, MYO1D, VTN, GRIN2B, PTPN11, UTP6, NRAS, BRAF, YWHAB, FOXN1, PAK3, SOS2, EFCAB5, SLC6A4, ATAD5, SDC4, MAPK3, SOS1, PAK5, TEFM, SHC2, SPACA3, GAB1, SHC1, ABHD15, MYO18A, MAPK1, NEK8, BLTP2, CRYBA1, SLC46A1, RASGRP1, PSMD11, FLOT2, GIT1, GOSR1, RASGRP4, CASK, SYNGAP1, SPAG5, ANKRD13B, TNFAIP1, SHC3, ASIC2, SDC2, RASAL3, RASAL2, COPRS, TMEM98, PROCA1, PAK1, RSKR, GRIN1, RPL23A, EVI2A, RAB11FIP4, PIGS, APP, MAP3K1, ERAL1, RAC1, SUPT6H, ZNF207, FAM222B, MAP2K1, ALDOC, IFT20, SDC3, RNF135, RASA3, CBL, SUMO1, CDK5R1, RASA1, CORO6
Column: 439_2024_2683_MOESM17_ESM.xlsx-Foglio1-Unnamed_2

Genes (19): NF1, ATAD5, CRLF3, CCL8, RAB11FIP4, TMIGD1, EVI2B, RHOT1, CPD, LRRC37B, MYO1D, ASIC2, UTP6, ZNF207, C17orf75, COPRS, EVI2A, SUZ12, PSMD11
Column: 439_2024_2683_MOESM18_ESM.xlsx-Foglio1-Table_S8_Annotation_of_4C-seq_peaks

Genes (10): MYO1D, SUZ12, C17orf75, ZNF207, LRRC37B, PSMD11, RHOT1, CPD, RAB11FIP4, SLC6A4
Column: 439_2024_2683_MOESM18_ESM.xlsx-Foglio1-Unnamed_1

Genes (116): VMA12, GRB2, COPRS, YWHAZ, TEFM, MAP2K1, SHC4, RRAS2, TNFAIP1, LRP1, ATAD5, MAP2K2, PIGS, RASGRP1, MAP3K1, TLCD1, UNC119, GRIN2B, SLC13A2, SHC2, RSKR, SUPT6H, SOS2, PAK1, CPD, SEBOX, UTP6, NUFIP2, PIPOX, RAF1, PAK3, TP53I13, BRAF, SYNGAP1, DYNC1H1, GRIN1, CRYBA1, SUMO1, RHBDL3, OMG, RNF135, NEK8, MYO1D, C17orf75, GAB2, NF1, RIT1, FLOT2, RASAL3, RHOT1, LZTR1, PAK5, PAK4, RASAL1, SEZ6, SPAG5, CRLF3, SDC4, SDC2, RASAL2, GIT1, SDC3, RASA2, FAM222B, CDC5L, DHRS13, A2ML1, LRRC37B, RASGRP4, BLMH, PSMD11, GAB1, SPRED1, BLTP2, TMEM97, ASIC2, GOSR1, YWHAB, RASGRP3, PML, TRAF4, CORO6, RRAS, ERAL1, POLDIP2, SOS1, RASA3, TMEM98, RASGRP2, PHF12, MAPK1, SSH2, SHC1, MYO18A, TAOK1, EFCAB5, PAK2, APP, NRAS, SDC1, RAB11FIP4, HRAS, ZNF207, PROCA1, KRAS, NSRP1, ABHD15, RASA1, RAC1, SHC3, FOXN1, LIMK2, VTN, SARM1, SPACA3, EVI2A
Column: 439_2024_2683_MOESM19_ESM.xlsx-SNP-Unnamed_35

Paper: PMC11186880
